Paper: PMC8579446
Gene lists read by software from the paper's tables and supplementary files (Rummagene). Names were converted to human gene symbols, whatever the organism studied; row order is not kept.

Column: ijbsv17p4493.nxml--Target
Caption: an important group of crucial factors governing cholesterol metabolism processes in cancer 27 (Figure **1**)  Summary of lipid metabolism-associated lncRNAs in cancerSREBP2SQLELDLRACLYACC/FASNACC1FASNSCDACC/FASN/SCD1SCD1CD36FABP5ACSL1ACSL4CPT1Lipin-2SPEBP-1cATGLSphK1SphK2PLD1PLA2FOXM1ERK/MMP-9/
Genes (13): FOXM1, SREBF2, LDLR, SCD, PLD1, SQLE, ACSL1, ACLY, CD36, FABP5, FASN, PNPLA2, ACSL4
